Paper: PMC8330016
Source: Rummagene, which extracts columns of genes from supplementary tables. Genes are given as human symbols even where the study used another organism, and not in the table's order.

Column: 12864_2021_7812_MOESM2_ESM.xlsx-Supplementary_Table_4-Unnamed_6
Caption: stabilized the glycemia and ablated most β-cells at 15 days post-DT injection (dpDT, Figures **S1**)  Additional file 2: Supplementary Table 1. Alignment details for raw RNA-seq and ChIP-seq data used in this study. Supplementary Table 2. Gene Set Enrichment Analysis significant (p<0.05, FDR<0.25) results obtained from pairwise sample comparisons. Categories mentioned in the manuscript are highlighted in bold. Supplementary Table 3. Genes excluded from the final clustering analysis. Supplementary Table 4. Lists of “α-cell transitional genes” including gene cluster association capturing the main differences between α-cells at different stages after β-cell loss. Number of human pancreatic islet enhancers, and number islet transcription binding sites for five islet transcription factors, that were associated with the promoters of genes in clusters 1 to 5. Supplementary Table 5. Statistical tests for genes showed in Figure 4B. Supplementary Table 6. Number of cells counted for the quantifications presented in the manuscript figures
Genes (1348): H1-3, KIF22, VOPP1, IFIH1, SRPK3, AQP8, N4BP2L1, ST6GALNAC2, LGALS9B, TRPC6, FRRS1, CERK, MTSS2, OVGP1, CREG1, KCNE4, CXCR2, GEM, MEX3A, AP2B1, RANBP3L, VEPH1, HSPA13, TRPC7, PDE10A, LRRC41, ADI1, IRF1, LIX1, PPOX, TRNP1, DOK3, RRM2, TRMT9B, MCC, HLA-DMB, ANP32A, ETV4, ID3, FAM43A, OCIAD1, MAGEE1, PRND, HMGA1, NCALD, COX7B, TUFM, ACTN4, SYNDIG1L, SREBF1, MAGT1, IRAK3, IL22RA2, BST2, FAM20C, DBN1, CSF1R, GIMAP6, SYT4, P4HA2, TMEM39B, ERGIC1, ISG15, GRK4, MTUS2, FAM204A, NEK5, PPCDC, SZRD1, PCSK1N, SLC38A5, SUOX, HAPLN1, THBS1, ALDH1B1, IL17RC, NR1H3, CNEP1R1, LOC102723996, CSF3R, TBC1D22A, SLC33A1, NOP16, BASP1, GAPDH, SLC38A1, ARL8B, SLCO2B1, CAPS2, PLK2, TCOF1, SAMD9L, MAML2, URGCP, GBP6, TMEM229B, CSNK1A1, FBLN2, SOCS2, SNAI2, PBLD, STT3B, BACC1, NT5DC1, CELF3, FAM222B, TMEM198, YWHAB, RMI2, ADCY1, MAU2, ATP1A1, GABRG1, YWHAG, MSANTD1, GM2A, NFIL3, SPIC, CTPS1, NISCH, LRFN3, CXXC5, CA3, LZTS2, EGLN2, C9orf152, FABP1, GPC4, CLSTN3, PTBP3, TMEM231, GLUL, DDOST, IFNAR1, TAPBP, SLC6A18, TFAP4, PCYOX1L, TOPBP1, GDPD3, SPR, SDF2L1, CCDC97, LMNA, PER3, PRELP, IDS, ACAD9, IRGM, LAPTM4B, IFIT1B, ELAVL2, CLDN4, LRRN1, PRAF2, VDAC1, RGS5, MIIP, LRATD1, RAC1, SDC4, NFKB1, RBM3, EGR3, TMEM117, ARMH4, NIPSNAP2, NOL9, IFNAR2, ADAM28, TSPAN5, MTBP, DDX54, CASKIN2, SWSAP1, JUN, MUSTN1, SLC1A4, RGS16, GJB1, TLE6, VILL, TSPAN13, EIF5A, RBM26, EIF4B, SENP7, EIF2AK2, SAMD14, LMNB2, ARHGDIA, LCP1, GMPR, SUGP1, CMTM6, ATF3, CFH, PRLR, ABCA4, MRFAP1, SGPL1, SV2A, OS9, MGST1, LAMA5, TMEM33, SEC61G, CRYZL1, SPRED1, PPP1R37, ALDH2, ABCB8, GPRC6A, CLDN11, LY6H, CDIPT, CLPTM1, LOC102724023, BAG3, ID1, RAB3D, CCDC166, GRWD1, UBE2K, RAC2, ALG2, FLCN, ZFYVE27, TRPM1, AQP4, CDH1, LGMN, SPPL2A, C1D, CASTOR2, BRD2, ZDHHC5, SCNN1B, CCNB2, VTN, MFGE8, SRSF5, APP, STAT1, IL18BP, GALNT18, ZNRF3, PRPF38B, OGDHL, KHDC4, LEPROTL1, VAT1L, INPP4A, PLA2G7, PDCD10, C1RL, ISYNA1, CDC37, RIIAD1, NRP1, ZBTB7A, ZBED3, DHX58, EXT1, PCDH9, ZBP1, ST8SIA2, PTPN11, APOF, ZGRF1, DPP9, INPP4B, C3, HCAR1, INSIG1, PLD4, CLDN10, DR1, ADD2, TCP11, FDPS, ANGEL2, DAXX, DCAF7, NGF, ENO1, HSPD1, CCN1, LAPTM5, PKLR, FHL1, UPK3A, TRMT11, CHTF8, SERPINA1, BCL6, ANPEP, VKORC1L1, KIT, CRYBA2, MED22, TENT5A, UBFD1, MBIP, SLC17A4, GIN1, PDGFRA, CPLX2, NRDE2, SLC29A4, ADO, SLC25A20, H1-2, USP22, FCER2, PPP2R5B, RIGI, HSPBP1, SRM, TGFB2, ISLR, TMEM51, ENC1, GATAD1, OLFM3, RTEL1, REC8, HSPH1, G3BP1, PER1, STK32B, CXCL12, MIB2, CREB3L2, CEP170B, MAP1S, SOWAHC, CCNL2, ATL3, MX2, DTX2, IPO5, TMEM130, PRC1, LRRC36, CDK5RAP1, KLF9, CBLL1, CMPK2, INPP5F, UCP2, GATAD2A, USP19, CTU1, SYT5, PRKX, PTCHD1, MBNL2, SLC41A2, ALG10, EFCC1, GBP2, CETN3, ZBTB21, RPA3, PARVA, RALGAPB, CCT6A, DAB2, MLXIPL, LRPPRC, ADAP2, PTPN18, SPG21, ZNF251, EPS8, IL1R1, GFRA3, EHD1, BAZ1A, LRRC8E, EBF1, FN3K, GPC3, PPP1R15B, EIF4H, DLAT, RPN1, DDA1, DERL1, SSR3, NEURL1B, ATP5F1B, CCDC6, UBAP2, SMOC2, HNRNPL, KCNC4, AKR7A2, CIART, SAT2, PABPC4L, CTSC, SPINT1, PLEKHA7, SNCG, TGFBI, MIMS2, LSP1, PSMB8, MLEC, SYT16, EFCAB7, SPAG8, LRCH4, ARG1, ANKRD44, RPAIN, ACTR3, DCTN1, ADGRD1, FGL2, GBP4, IGF1, RETREG1, MAP3K1, PIM1, STXBP5L, MISO1, LUM, LYZ, PAIP1, SLC25A32, INTS5, TSC22D1, SEZ6L2, FXYD2, SRRT, GID8, ZBTB11, DCAKD, MOCS1, ARL2BP, RXRA, ARHGDIB, BCAM, FITM2, PARP9, EPB41L3, ABHD8, POLL, PIPOX, MIER2, CD1D, EIF2S3, VGF, NFIC, CISH, KCNH2, RGS4, TMEM151B, CSGALNACT1, PPP6C, STRAP, CBLN3, WBP2, HEMK2, STAG3, MAF1, TPST2, DAG1, ABCD2, PSME3, SLC38A7, BANP, HMGB3, SNED1, TMEM43, SLC9B1, HDAC9, CX3CL1, RDH16, SLITRK6, MFSD6L, CD9, RAB30, PLEKHB1, TRIM36, TTC22, RNASEK, NDUFB4, KRT8, MED25, FKBP4, PLPPR2, ACAA1, EFNA5, ATP6V0C, TYROBP, OPRL1, LRRC17, SARAF, C5orf15, PLOD3, NUP37, ZNF488, VWA5A, PRRC2A, WDHD1, DNASE1L3, ZNF436, IGSF3, PLEKHG2, DOCK11, G2E3, ARC, ASGR1, CD274, SYT13, GSN, IPO7, CEP78, PHF13, SETD4, GJA1, GOT2, SMARCA4, CFB, KCNN1, FRMD8, FMO4, BOD1, TNPO1, FMO5, FAM107B, TMEM109, ALPL, ITGB2, ADGRE1, SAT1, SEC16B, SLC35G1, LSM14B, CHRAC1, FRRS1L, IFIT2, ARPC3, APOA1, SLC39A1, TET2, JUNB, SPATS1, TMEM176A, PGPEP1, FSTL4, IL6R, KBTBD12, AMDHD1, RAD51AP1, DGKA, NPTXR, EMD, PEX5, PSMD3, LAMB1, ART5, B2M, PENK, KLF13, CD53, MITD1, CCT6B, LBP, COL1A1, BNIP3, NR1D1, CLU, TIPARP, MUC1, GFOD2, TMEM63B, SIGLEC1, DCAF6, IL2RG, ADAM22, RPP38, MAN2A1, EEIG1, NLRC5, PELP1, ZC3HAV1, TNFRSF10A, STAB2, PNMA8A, LDLRAP1, RGMA, NPY1R, TXLNA, TAP1, GPRC5C, CYP4B1, DDR1, EGFLAM, GALT, CSF2RB, G6PC2, LARS2, EXOG, FAM120AOS, MAPK8IP2, GRAMD1B, FICD, RGS2, SLC25A22, THOP1, TRAPPC10, NFKBIA, POU3F4, CTSE, MAPK4, PAK3, CCDC62, MEN1, CCNG1, FABP3, CAMK2N1, FZD3, RGS11, SHISA5, COTL1, SPARCL1, POGLUT3, CYB5B, RASGRF2, SCAP, SEMA4F, KIF14, TM9SF2, TUBB3, ANKRD34A, ZFP57, TP53I13, C1QA, IDI1, EDN3, REEP5, UGT8, ZC3H6, NCLN, DCXR, CALB1, RSAD2, CD79B, CHORDC1, IFITM3, OAT, ZNF146, SEC24D, C1QB, WSCD2, FAM50A, YIPF3, TNFRSF1A, MCMDC2, FBXO2, ITFG1, TEKT2, GFPT2, SF3A2, TMEM115, XAF1, PIANP, FAM81A, REPIN1, FOSL2, PKD1L1, TRIM21, TOP2A, ADAMTS18, ZBTB35, PARD6G, HMGB2, MAP3K11, COL27A1, PBK, PRELID1, DNAJB9, JUP, MGAT3, LMAN1, DYNLL2, ATG4B, LRP10, HDDC2, BHLHE41, TSC22D4, RHPN2, SLC16A11, WEE1, NDN, SLC27A2, CCDC148, NT5C2, SH2B1, ANGPTL4, OASL, TMEM50B, IFITM1, NPDC1, SMCO1, NEMP2, NOP53, RSPH4A, CBFA2T3, IL33, SGK2, ETV5, CCL11, TMC7, RASGRP2, CORO1A, IAPP, PPA1, CDYL2, TXNDC15, PCBP1, SLPI, TOMM20, PKM, EEF1G, METTL27, UBE2G2, KRTAP17-1, OCIAD2, SPRY4, SELENOI, KLHL26, AP1S3, H2AX, TMT1A, FMOD, CLDN7, TIGD3, PRKD1, CRAMP1, EIF3F, MARCO, CLK1, DIPK2A, CFL1, IGFBP6, HLA-E, VSTM5, MSH5, CAD, SLC17A8, ME1, PRDM11, ALOXE3, WSB1, AP2S1, AHSA1, INMT, ATF6B, ARHGEF16, TEX26, GPR157, FFAR4, TIPIN, LAPTM4A, FKBP11, KLHL38, SERPINA7, WASF2, CD74, HEXA, PTK6, SIK1, TAP2, EMC10, EPAS1, SLC38A6, LYPLA2, LEPR, SULF1, USP18, APH1A, PGF, PRIMPOL, ENTREP3, PET100, GDF3, MMP11, FBXO44, WASL, HSD17B13, NKAIN3, H3-3B, ZFAND1, C3orf62, RYBP, CA8, XDH, FBXO46, PLOD1, SRGN, FNDC4, PNPLA3, CYP2E1, PLEKHO2, FKBP9, POMGNT2, ENPP5, PCP4L1, FGFR4, UHRF1, PCSK9, SLC25A44, MYH8, C7, F3, RGS12, INTS15, ESYT1, OLFML2B, SHQ1, ANKS1B, GOLPH3, RCAN3, SNRPA, RNASEH2C, PABPC1, NUGGC, MAL2, SKIL, WDTC1, PLA2G1B, KDF1, CLDN1, RARG, KCNK16, H4C16, OGFR, TMED9, STAT2, TMEM179, SMTNL2, TBC1D8B, PLCXD2, CPEB4, IGFALS, STIP1, ZNF703, DIO1, IRS2, TNC, H4C3, AHCY, MED1, NFE2L1, PPIL6, B4GALT1, DDX60, SLFN5, SERPINE1, GLB1L2, FAHD2B, NUSAP1, CXCL13, NUPR1, RAB27B, SMARCD1, KATNAL1, PPP1R17, TLCD4, CLK4, TSNAX, MFAP2, GNG2, PC, ARFGEF3, REM2, IL6ST, DZIP1L, ABCC12, CASK, CCDC9B, BTBD19, SOCS3, ZFYVE26, SHISAL1, CYTH4, CKB, SPPL3, CBX6, LY6E, SLC35D2, RBCK1, ZNF512B, FBP1, SEPTIN9, ZFAND3, SPATS2L, PRKACA, SYTL5, CLIC4, TBC1D25, KIF12, SRF, HSPA4L, CD37, PLBD1, KLHL36, RAB5C, MSLN, SLC41A3, COA5, PFN1, LMNB1, FGD2, PSAP, MON1A, TSLIG3A, MCM3, ZNF358, RLIM, RET, TCTN3, MC1R, NCAPH, CCNL1, PRPF19, FLRT1, CTCFL, JPH3, FYB2, IER2, KLF10, MOGS, SMPD1, RAP1B, ANXA1, ERCC2, LDLR, MID1IP1, NR4A2, YKT6, CHURC1, MBP, GALNT14, PREP, KCNK3, FAM229B, WDR31, AASDH, GADD45B, NPAS4, FAN1, OR2V1, CRISPLD2, HAUS1, GRHL1, EVA1B, RAB26, C2orf80, GARIN4, KIF24, SF1, TWSG1, DCLK1, PTPRC, FAM184B, DEFB1, KLHL12, KAT6A, ITIH2, AHNAK2, CTDSP1, MKNK2, TMEM184A, SLC15A2, SOD2, SF3B4, CRELD2, VCAM1, AEN, MX1, CALR, CRYBG2, LASP1, ZW10, HACL1, LGALS3BP, BEND4, ARGLU1, PLCH1, PDP2, DPEP1, HPGD, MAN2B2, FBXL8, EFEMP1, RAMP1, F13A1, LOXL2, CBFA2T2, APOE, ASPH, CSRNP1, SOD3, CCDC8, SLC8A1, ZNF263, PLEKHB2, PAN2, KMT5A, NID1, HIPK2, DCAF12, ARID3B, GCSH, PDIA4, RELCH, CCDC28A, LGR5, ACCS, TMEM256, APLP1, ZNF691, IFI27, SHC1, CCT3, DNAJC3, TEX264, VKORC1, FOXA3, MPO, MXRA7, MCUR1, AP2A1, ZMAT1, CDC42EP4, MBLAC2, BHLHA15, DAPL1, ELOVL5, PGAM1, CNNM4, ARSB, IRF9, P4HA1, MYC, DOHH, SLC2A3, C6orf118, UNC119B, RASA3, IZUMO4, CAPN11, PNOC, BUB1B, CLDN6, NR4A1, FOXK1, BPNT2, FMN2, UBA7, NUDT3, CORIN, TMED2, HNRNPM, ADM, MXRA8, ORMDL3, FAM163A, RRAGA, PRNP, SLFN13, TCF7, RDH13, PPME1, KCTD10, FAM53C, PTHLH, SLC38A10, SIGMAR1, HSPA1B, MGP, TEX261, RHOA, TUBB4A, RAB3IL1, RADIL, KDELR1, SACK1G, RAB38, LDLRAD3, PDCD6IP, STEAP4, PIK3R2, LILRB4, OAS1, LGALS3, CXCL10, LMAN2, CYP27A1, CLTA, SERPINH1, APBA3, FRAT1, CPT1A, F2, HERC6, PIK3C2G, SPO11, PDXK, PNMA8B, HES1, UPP1, C1orf50, FNTA, CCL5, TMEM59L, ZNF319, BCAP29, NHERF1, NSUN7, UBE2L6, KIF18A, SCN2B, ZFYVE1, SEC61A1, GOLGA7B, INS, OGA, OAS2, ID2, UBD, JPT1, EGR2, HES6, H4C1, RASD1, ZNF641, E2F1, STAC2, TPX2, FCHO1, APAF1, DPP3, FBF1, TMEM101, HLA-A, FKBP1A, ZHX2, SFPQ, TRAM1, FNBP4, FKBP2, NUDC, GIGYF1, ORAI3, SH3BP5L, NR1D2, ADAMTS13, CYB561, TMX4, PHACTR2, GRK1, SLC20A1, SLC28A3, MAX, KLF4, CYP3A7, RTP4, UBP1, TSPAN3, TAOK3, SOSTDC1, C1orf226, ERICH6, SESN2, ACHE, CFI, LDHB, CCDC50, IDH1, ST6GAL1, CCNB1, BPNT1, TM4SF1, TSHZ3, TMEM170B, KCNK1, CCL13, PRKCSH, ARL5C, ABCA12, CRELD1, MYADM, APLP2, UBTF, LITAF, GOLPH3L, PTPN1, SURF4, CDK8, FGD4, DPYSL2, IFI44, DPT, H2BC11, LAMP1, HNF1A, TMED6, TMEM184B, PAPSS1, HYOU1, CHST12, TM9SF4, WFS1, USP10, MANF, LIFR, GGA1, CLTB, RAB3C, PDIA5, VMA21, MMGT1, ZNF219, SH3BGRL2, SEMA4B, TMEM71, C1S, RCN3, CD2AP, ERAP1, FOLR1, SYT15, CXCL2, SFXN5, TMTC3, ANKRD16, SLC38A11, ATP2A3, OTOF, RABAC1, OTULINL, HK1, CYBA, SPP1, THRAP3, RNF213, ST13, MARCHF6, RAB18, GUCY2C, EZR, GIMAP1-GIMAP5, ZNF93, EDIL3, ACTN2, FGB, SERPING1, IFIT3, TMEM132A, R3HDM2, SLC40A1, MAN1A2, TOR3A, AQP7, ERRFI1, ANO9, RIT2, APOA2, DAP, POR, MVP, IL3RA, HCAR2, FASN, VPS37C, NELL1, EFCAB10, IRF7, HACD3, S100A6, ABLIM1, JAG1, MARCKS, CMTM4, CASP6, FURIN, TP53INP2, SH3BP4, SLC39A3, TANGO2, SLC35C1, SLC71A1, DYNLL1, ADAR, UVSSA, APOBEC1, RAD9B, DCN, ABTB1, LRTM2, TLR3, TCF7L2, PSMB11, RSRP1, CDV3, HDGF, MMP3, PDE8B, NINJ1, PNPLA7, TAT, RAI2, WDR1, VCP, TBK1, PDZRN4, ARF3, CAV2, LLGL2, HID1, FNDC3B, SSTR3, PPM1L, PIK3R3, FFAR2, TSPAN9, DNPEP, ARHGEF3, PNPLA2, SGK1, CERS4, STARD10, MYOF, WASF1, HMGCS2, CDK2AP2, PPFIA2, CLIP3, SFXN4, THPO
